Source: Rummagene, which extracts columns of genes from supplementary tables. Genes are given as human symbols even where the study used another organism, and not in the table's order.

Genes (10): MAP1LC3B, PTPN11, HMGB1, DDIT3, EIF2AK3, USP10, IGF1R, CLIC1, PEBP1, TPPP3
Column: fphar-14-1159409.nxml--Modulator_protein; fphar-14-1159409.pdf-7-Modulator_protein
Caption: can be due to proteasomal inhibition. Many natural compounds and metallic complexes listed in **Table 2**  Paraptosis modulatorsMAPK/ERK/JNKSHP2PEBP-1BipCHOPPERKLC3BAlixBKCaHMGB1ProhibitincMYC/(TRIB3)/P62+TAJ/TROYIGF1RUSP10CBP/KU70/NOX2/BAXp20CLIC1

Paper: PMC10308048
